Paper: PMC5780091
Source: Rummagene, which extracts columns of genes from supplementary tables. Genes are given as human symbols even where the study used another organism, and not in the table's order.

Column: mmr-17-01-1513.nxml--Gene
Caption: A number of genes have also been demonstrated to be mutated in FSGS (7–24) (**Table I**)  Selected list of 18 genes associated with FSGS syndromeSD-associated and adaptor protein:NPHS1NPHS2CD2APPLCE1TRPC6Nuclear proteins:WT1LMX1BSMARCAL1Actin cytoskeleton and signalingACTN4INF2MitochondrialMTTL1COQ2PDSS2 GBMLAMB2LAMB3ITGB4Other-Metabolic or lysosomalSCARB2 (lysosomal)GLA
Genes (15): GLA WT1 LAMB3 NPHS2 TRPC6 ACTN4 LMX1B LAMB2 PLCE1 NPHS1 ITGB4 INF2 CD2AP COQ2 SMARCAL1
